Paper: PMC13753672 (part 47 of 61)
Source: Rummagene, which extracts columns of genes from supplementary tables. Genes are given as human symbols even where the study used another organism, and not in the table's order.

Column: PTR-40-6154-s001.xlsx-Sheet1-Unnamed_158
Genes (833): PRR7, CD300LB, TMEM256, DDT, TXNL4A, CCDC22, CSTB, ID1, NUDT15, DMKN, UQCRH, GPC1, NAT9, NUDT9, EPHX2, SLC15A4, TBC1D2, DDRGK1, GRWD1, PHPT1, TYMS, MARK1, DGAT2, RPS7, SCO2, MYDGF, MCM7, SBK1, SLC16A11, CIAPIN1, SNRPD2, IL12RB1, MRTO4, NAPRT, ORAI1, DRG1, DPH3, MPEG1, EEF1AKMT4, HLF, NSMCE1, CDPF1, POLR1C, NECTIN1, CISD1, ITPA, IL16, PSME2, UQCC5, DUSP28, KHK, PPARG, WDR25, SLC8B1, NUDT14, PITHD1, NRN1, KIFC3, MUL1, PEX16, TSSC4, SLC33A2, NTMT1, FXN, NDUFA2, CHCHD2, COMMD5, SLC16A5, MXD3, TTC39C, TMEM143, BDH2, ARFGAP2, AIP, LTBP3, FAIM2, COX19, CHCHD6, SERP2, BRF2, CBR3, ACSBG1, HAUS8, AP2S1, UGT1A8, BRI3, TRADD, FBXO2, SAA1, NPR1, THEM6, RHOV, LRRC4B, SYN2, SGCA, DRC9, NDUFS7, JRK, ANAPC7, NUP93, UPK3BL1, LIPA, NR1D1, FOXF2, NDUFB2, TBL3, CRACR2A, SIVA1, DNMT3L, NHEJ1, UQCRFS1, SDHB, CCDC107, COPS9, PSMB10, SLC39A4, RASL11A, RPS27L, TMEM120A, COMMD1, RAB37, RPLP2, UPP1, CD300A, PSCA, SMOX, NDUFA10, SOCS1, HSPBP1, CHMP1A, SLC22A23, NR1H3, IL4I1, UBE2T, GATB, GSR, POC1A, ADAMTS7, MMP8, VPS11, EPHX1, NME2, TSFM, STRA6, NAPSA, PDK4, WDR89, TMEM14C, RPS11, MAPKAPK2, OAZ1, NDUFA7, CTSW, UROD, GTF3C5, MLYCD, IGFBP4, ARHGEF10L, NDUFB9, GLA, EXOSC4, TESMIN, GAA, RXRB, ROMO1, SLC35E3, HEY1, GFI1B, TALDO1, CARD14, NME3, KLK6, TMEM176B, EIF1, NFKBIL1, BCL2L15, MED28, ITGB2, RPL18, ADA, GSTA3, MRPL12, ASCC1, TMEM140, CNPY2, MOCOS, FEN1, RPL22L1, CHD1L, WDR27, AP5S1, SUDS3, MFGE8, UBC, RPS3, TEDC1, RPA2, ZNF394, GALK2, USP20, OLFM1, GDPD1, AAR2, ABCC1, NPHS1, PHLDA1, NDUFS2, EEPD1, TINAGL1, CCNF, POLD1, LSM4, NADK, PIH1D1, RBM19, TMEM132A, PRDX5, DARS2, KIF22, DLK2, ARMC6, PITPNM2, TEX2, CBR1, GSTO1, SMIM12, GSS, BOLA1, ATP5MC3, SNRPB, CUEDC2, HP, NEURL3, MMD, NELFE, IMP3, ALAS1, ARL2, CDCA5, ENTPD5, GSTA2, C1QTNF1, SLC25A20, ALDH3A1, RPLP1, LRRC24, SMDT1, MIGA2, HAUS4, ALDH2, GPRC5A, S100G, CCDC152, TSPAN11, WFDC3, CCDC12, CHAF1B, SMAD9, ANGPT4, PRTG, CADM4, PEPD, ISCU, ABHD8, CCNE1, NDUFB1, PPCS, F8A1, MIEN1, PRMT1, MRPL54, RPL8, ST6GAL1, MRPS18A, NRM, TYMP, COQ6, GTF2H4, WDR81, SSTR5, CDKN2D, TYW1, H2AZ1, H2AJ, PSMB4, MRPL34, OIT3, SLC11A1, MRPL28, DUSP9, GIPC2, COX7A2L, USE1, RPLP0, FBXO6, SCRN2, GET4, NDUFA9, VMA12, SAA2, NME1, PARVB, HINT2, HMCN2, COA3, CTU1, IL1A, ALPL, CYP2U1, SRXN1, RDH13, MGAT4B, GPATCH3, AHSA1, THOC6, ENDOU, CYP26B1, PCDHA9, IL17RC, ACADL, RPL35A, GSTA4, SERGEF, ID3, TMEM86A, CNDP2, LGR6, CHAF1A, NUDT8, MRPS12, SART3, ANKRD9, EXTL3, CCN5, NELFCD, MFSD11, MAMDC2, LCMT2, VSIG10L, GABARAPL1, MCM5, RBP2, FAM110A, HSD17B10, RPL9, AMIGO1, EIF2B5, ALKBH7, SLC25A10, SLC48A1, ITGB7, TBCC, ABHD4, BLVRB, SLC40A1, MMP13, MCM10, HTRA2, NRXN2, BOD1, CD63, PITPNC1, ABCC3, ADPRH, ADCK1, HEXA, VPS51, BBLN, MFSD1, WDR93, MAB21L3, PTH1R, CYB5A, RENBP, FRAT2, SLCO4A1, DDX54, GRPEL1, PSMA5, PSAP, HEXB, ACAA2, MCM3, PCBD2, PET100, DHRS7B, MTFR1L, AVPI1, PEX6, RHOBTB2, RETSAT, SYN1, MRGPRE, RPS27, PFDN6, RPS19, NDUFV1, ELFN1, SNTA1, MOCS1, RPS14, UBA52, RELT, RPA1, IER3, TRAPPC2L, COX14, TXNRD2, RETREG2, TOMM40L, CXCL1, TMEM203, CENPM, DPCD, NQO1, POP7, PLCB2, XKR5, TNFRSF1B, PIK3R5, PDCD2L, BDKRB2, DDX28, PMM1, MRPS24, ACADS, SLC20A2, RCC1L, BAG1, MYO16, RPL19, NDUFB7, ANTKMT, NDUFS3, CCDC51, PTGIR, RRM2, XDH, MRM2, PDE1B, PARK7, GSTO2, MRPL10, OGDH, PRDX6, NOS2, MRPS34, TIMELESS, SCAND1, SLC25A5, PLIN2, CEBPB, RANGAP1, CDC45, TMEM160, SPTBN4, ACKR2, RDM1, RPL37A, CHID1, TMEM202, ANGPTL4, SPR, ATP5MC2, H2BC12, ALDH9A1, PRG4, FUCA1, PHOSPHO1, ADORA2B, ATRAID, RPS13, H6PD, MED16, TSEN34, FGF23, MCAT, A4GALT, PLIN4, NDUFA8, ASF1B, GFER, PTRH1, NME6, INTS11, HPDL, GEMIN7, OPLAH, ATP5ME, CIRBP, DBP, HINT1, CHTF18, MRPL45, NDUFC1, CCDC124, RNH1, FTH1, LRRC61, AGRP, MRPL58, BATF3, PTGS1, IBA57, RNF183, SAPCD2, ECH1, RAB5IF, ADSS1, SAYSD1, RAB34, TIMM22, CST3, DCTN3, PPP1R14B, MREG, ATOX1, ZSWIM7, DTX4, SLC35B2, ACADVL, PIM1, RMI2, NUP85, BST2, RPL32, NUBP1, ZC3HC1, EGLN2, NSL1, MRPS28, SMIM20, FMC1, SLC20A1, DDX41, CNPY3, ALYREF, ITPRIPL2, DOHH, ZNHIT2, ETFB, CYFIP2, ASIC1, MINDY1, COPRS, OXLD1, GPN2, RPL41, TK1, AARSD1, RPS29, ATP6V1B2, CTSZ, MRPS7, RPL13A, TRIM63, NMNAT3, MSMP, EIF6, RAP1GAP, NHP2, IER5, TIMM13, CDH24, COX5A, SOD2, TIMP4, FRMD8, CDK2AP2, TOM1, ABCC4, RPS16, CCDC184, GYPC, COQ7, MOCS3, HMGCS2, GPX4, SAC3D1, OMA1, SQSTM1, ATG101, TIGD3, RPL12, KLHL21, BDKRB1, CCDC85B, CSF1R, POLR1D, ACSF3, DUSP2, H4C8, SEC61B, PXYLP1, SQOR, SMIM7, GADL1, SPSB2, C1RL, PSMB3, DPEP1, TNS4, PSMB6, COX4I1, ID2, OGDHL, CMC2, ATP6V0B, MTARC2, ETHE1, NXT1, DNASE2, MRPL53, COMMD9, TPGS1, RHOD, ORM2, ATP5F1E, EEF1B2, PHETA1, MROH1, THBS2, PIR, TUBA4A, GTF3A, ELOF1, MMP3, TXNRD1, RPS20, EIF3F, SORD, UQCC2, RAMP3, PPP1R35, CDCA8, TMEM179, AQP3, CELA1, IFI27, REX1BD, SLC66A1, COMMD2, PMF1, NUDT6, YJEFN3, DPP7, GSTM1, TIMM10, TCF19, PIN1, AIPL1, AMDHD2, HSD17B8, SLC5A6, MORN1, NCAPH2, RNASEH2A, DNPH1, TMEM98, ATOH8, MRI1, TWIST2, B3GALT6, TUBD1, ENDOG, SNRNP25, GCLC, PINK1, GPR84, M1AP, SF3B5, MRPS26, VGF, POLR2F, GLUL, CFAP161, PAFAH2, IL4R, PSMG3, HRCT1, MRPL16, TBCB, SPAAR, DTYMK, FAM221B, CYC1, MICU1, STUB1, PARS2, SH3TC1, FLCN, NFATC2IP, LOXL2, VSIR, C1QBP, KCNJ15, SPG7, MRM3, OBSCN, GSTP1, SACK1D, MMP10, CCL8, PTGES2, UNC45A, H2AZ2, HDAC5, FBXO24, PRDX1, DHRS3, LRWD1, PPM1G, KRT17, FTL, ASGR1, BAX, MEAK7, PSMB5, TMEM119, GUSB, RPS19BP1, LAMTOR4, PTGES, SSNA1, TMEM53, PRKAR1B, CD93, LRP4, SPC24, FDXR, CTSA, POLR2E, UCP2, LRRC73, SOD1, CTSB, FGD3, TMEM158, ADCK5, VNN1, UQCR11, GSDME, ALDH16A1, VPS25, TMED1, PSMD13, GPAA1, MCRS1, PRDX2, METRN, ALDH3B1, POR, RGS12, SRP14, PLET1, DYRK3, CPT1A, SLC43A2, NEU1, EIF3B, RPS5, BCKDHA, FGFBP1, TIMM50, UBALD2, ATP8B3, PHB1, KANSL2, HIP1, CAMP, SDHAF1, INO80B, IKBKG, RACK1, NEURL2, MPC2, HMOX1, ASL, AQP5, PEBP1, TAF6L, ESD, ZXDA, DYNC2I2, CAD, RAB20, NAGPA, RPS21, COMTD1, DGCR6, LIPE, CLBA1, AOC1, PNPLA2, DCTPP1, NFKBIA, GET3, UAP1L1, GSTA5, MBP, NUDT1, GUK1, SUMO3, PGD, POP5, ATP6V1F, CDT1, UFC1, CALR3, RPL39, ATP13A2, RPL34, SEPHS2, RFC5, RNASEH2C, TMEM205, UQCR10, GSTA1, PEX11A, FBXL15, GRHL2, AUNIP, TMEM176A, MRPL2, TMEM147, ABCB6, EEF1G, SLC22A5, FAM174C, DNAJC12, RPL36, ABI3, IVD

Column: PTR-40-6154-s001.xlsx-Sheet1-Unnamed_159
Genes (2449): ZKSCAN8, AKAP5, PANK3, CLASP2, NLGN3, SNRNP48, COLEC12, EIF2S1, CDKN2AIP, CUL3, FXYD1, CNOT7, H3-5, SPCS3, STYX, RBM6, CCDC138, AHR, KAT6A, SRFBP1, UBA6, TOP1, GOPC, FNDC1, ARID3B, ALDH1L2, EPM2AIP1, IFIT2, ALG11, EREG, PRELID2, ZFC3H1, MTM1, SLC4A4, SLC25A27, ATP13A3, DNAJC1, PIK3CA, CREB1, CCDC25, TRAPPC13, MMGT1, DYNLT3, TNNT1, BTAF1, KLF8, CCDC59, ZC2HC1A, COL5A2, ULBP1, YES1, MBNL1, PRPS2, PELI1, SLC16A4, DNM1L, MEF2A, VPS13C, ACTA2, AKAP7, CHUK, CHML, NDRG1, GNPNAT1, TTYH1, ANGPTL6, NPR3, EIF4E, TPP2, NAE1, PNMA1, GNG3, ZXDB, GNG2, PALS1, UTRN, RB1, MED21, FUNDC1, EGR1, RND3, RBM7, TENT2, LGI4, PCDH18, SDCBP, MYNN, BDP1, BCLAF3, CFAP251, DDX52, SPOPL, UBE2W, CPAP, ERCC6L2, STX17, DNAJC13, CSNK1G3, MYO1B, TNFAIP8, NUP210L, COL8A1, KANSL1L, GNG12, GK5, RC3H1, SDHAF3, SEMA4G, MAP9, TSPAN2, IL13RA1, GPR85, UFL1, CAMSAP2, DIPK1A, OXCT1, WDR47, NAALAD2, KIN, TTC14, CXXC4, KIF21B, VMA21, CARF, SLC38A9, GGT5, NUSAP1, CLIP1, STRN3, MYO6, RSL1D1, NIPAL1, SLMAP, ZBED6, TFB2M, ADGRE5, SPATA9, CDK6, SNRPB2, DENND4C, UBA3, ACTR2, EIF5A2, NUS1, UBE3A, ZFAND1, CIP2A, RALGAPA2, HSPA13, PPL, TEX30, FAM133B, KDM6A, ZFX, CUL5, NUCB2, SLC7A3, ARID2, IL18, SACM1L, APLN, SLC5A3, HSPA4L, MET, ANKRD49, TCEAL8, ATP7A, NFIB, SCN7A, COX20, ZFR, LRP6, CRNKL1, ZMYM4, SYNC, DR1, PTPN2, ABCB7, EBF2, GNL3, CDC7, ARFGEF1, ABCG4, SHLD3, PNPT1, PAPOLG, RASSF4, MAGT1, PRRG1, SYNE4, COL3A1, XK, OTUD6B, GGPS1, MID2, PGAP1, UNC13C, MIX23, COMP, XPA, MTSS1, TAF1D, MAN1A2, LIPG, RNASE4, PRSS23, DGKE, AP3M1, ZNG1A, ERICH3, CCDC125, STXBP3, UBE2E1, CYP11B1, DOCK11, CAAP1, TAF4B, ZBTB10, PIGN, NAA15, IFTAP, TBR1, MARS2, CYP27B1, XPR1, SLC35A5, WAPL, SRSF11, ZDHHC17, MAF, TENT4B, ACAP2, NAA16, HGF, DCN, ETFRF1, FAT4, SCFD1, DDX60, BRIX1, KLF3, NPAS3, HMGN5, FERMT2, PRPF38B, PSMC6, RAB9A, DGKA, NAB1, TMEM126B, KAT6B, RGS2, SMG1, KRT19, SOAT2, ANGPT1, STRN, SIRT1, RALGAPA1, OAS2, XRCC4, CYRIB, GATA3, GRPR, GOLGB1, INPP5F, CNOT6L, CPED1, TDRKH, YTHDC1, CHD6, SASS6, ANKRD26, AGO3, DZIP3, KCNAB1, VPS13A, CEP290, TMX3, MPHOSPH6, NCKAP1, ELAVL2, CENPQ, UBE2D3, TET1, ZBTB6, AOC2, C1GALT1, CNEP1R1, STAG2, CATSPER2, ZBTB41, FGF21, HMGCS1, SGO1, CREB5, SESN3, LARP4, MTRF1, SMIM10L1, CHD2, TJP1, CSNK1G1, TUBB2B, COL5A3, GPRASP1, CFAP36, CDHR1, IGIP, RNF146, MPHOSPH8, EPB41L2, LENG8, ZIK1, THPO, GAS2L3, LDB3, PILRA, GPER1, WDR26, LEKR1, SEPTIN7, CCPG1, DIAPH3, CAST, ODF2L, VCAN, SCOC, RNF2, SCAI, CPSF6, MASTL, CEP112, SLC71A1, PCYT1B, H2BC6, ATP11B, WDR37, LCOR, SP4, PCDHGA12, HPGDS, BNC1, HSPA12A, RAB27B, FAM76B, EEA1, GPR17, NUDT12, FLT3LG, SNAPC5, CYP2S1, ZDHHC20, RNF13, MTMR7, FMR1, TBC1D32, DNHD1, MX1, ZBTB38, MAPK12, PRIMPOL, PDE3B, PLEKHH2, SENP7, CCNH, DNM3, MYO5A, RSRP1, LRRFIP1, N4BP2, ORC2, UBE2Q2, GPBP1, KLRG2, DDIT3, COL20A1, MOB1A, KRR1, SLC5A8, SAMD5, SIX4, DNAL1, ADHFE1, RASAL2, DIPK2A, PUS10, ARL15, SHCBP1, ETAA1, DBT, ATL3, SYNCRIP, CKLF, LNPK, PIKFYVE, RNF32, CAV2, CAV1, CSPG5, CEP95, CALM2, MTERF2, RALGPS1, HERC3, CCL20, AMN1, VPS13B, CENPF, SRP19, NCAM1, ITFG1, SYAP1, CPNE3, CAPN6, DYNLT2B, GLP2R, CCDC122, SLC18A2, GGT7, FBXO3, MEDAG, DCHS2, PTP4A1, OSR1, LATS1, GADD45A, MAP3K13, CAVIN2, SIMC1, NKAPD1, TRPM6, TCEAL1, SIKE1, OSGEPL1, CD2AP, AGFG1, AP1S3, HAUS1, RPGR, SNAPC1, CIART, RSF1, PKD2L2, SEH1L, PURB, ECHDC1, MYO9A, CENPC, PTAR1, TMEM245, ZFP2, LPCAT2, CNTLN, SCN2A, SREK1, OSMR, TEC, UNC13B, SORBS2, RBM26, PDE7A, CEP152, ARHGEF9, RBM41, MRPL47, CEP295, HOXD3, MSS51, CCNG1, LIN9, EFCAB5, TRIP11, PCLAF, HCFC2, CDSN, GLCE, SEC31B, PRRX1, FPGT, POLQ, QKI, FAM228B, SEC23A, UBXN7, ZNF260, WBP4, GIN1, PRKAA1, CCAR1, TAGLN, COL6A5, EMC2, TRAPPC8, ADCY5, SMC5, SLC35B3, MIOS, PDIK1L, LIN7C, NAMPT, RBM34, SSB, DDX46, IRAG1, KIF23, ARMCX1, FGF2, CSGALNACT1, DHX36, CCDC186, JAM2, TRIM23, ANKIB1, TNC, CACNA2D1, CCP110, PMS1, NDC80, MT-ATP6, SLC5A5, EFNB3, FASTKD2, RNF141, FUT2, NCOA7, HSF2, MIA2, ADAMTS5, UCHL5, ADAMTS6, TMTC2, ACTR6, SKIC3, H2BC4, MED14, UVSSA, MYEF2, TBC1D19, STK3, TTBK2, CWC22, MT-ND6, AKAP12, TEX9, PPM1K, IFT74, KTN1, GBGT1, KIF15, RBM48, SLC30A7, PIK3R3, TPMT, PRR14L, TIA1, MITD1, GIPC3, CEP192, CEBPG, TOGARAM1, CACYBP, CDH23, NDUFAF4, PIM2, GFRA1, SEMA3C, EML6, HAUS3, TLR3, BTF3L4, SEPTIN10, P2RY6, ARL13B, BMI1, IVNS1ABP, CCSER2, KCNN3, SETBP1, STARD4, SPARCL1, AFF4, TMEM255A, REP15, ACADM, PPIP5K2, DARS1, SNED1, MARCHF7, MTREX, GLIPR1, PHF14, ESCO1, PARP14, PNPLA8, ELAVL3, ZBTB1, CELF2, ANKRD1, NT5DC1, SEMA7A, BLZF1, SHOC2, SLC5A9, ELOC, KIF3A, CDON, PLAG1, KIF18A, SLC66A3, ZNF431, ASXL2, PCNP, NAPB, ARFIP1, NOCT, PWWP2A, MPHOSPH10, KLHL28, AGER, MEGF6, HECTD2, RAB11FIP2, FOS, WDR43, TMX1, ACTG2, EML5, RNGTT, GPATCH11, RANBP6, SPACA6, TCF12, ZBTB33, TDP2, FMNL2, WWP1, SLC35A3, CNTF, MFAP4, RBM39, ARHGAP20, LRRK2, IDS, SFXN2, TRPV2, EID3, NOL7, NECTIN3, DNAH17, LAMB3, TLR6, NUDCD1, RSRC2, AKT3, GGT6, ITGA1, TEAD1, CHMP5, TAB2, NUDT4, STX16, NEK10, CHIC1, SWT1, RNF144B, SCYL2, NUFIP2, NGLY1, CRBN, RPF1, KLHL15, MRGPRD, VBP1, PTCD3, TTC39B, PWWP3B, APOOL, IMPACT, ASH1L, FBLN5, ITCH, KIF5A, FKBP3, PHF6, RAB5A, TTN, KIF5B, SELENOT, MT-ND1, NRIP1, TOM1L1, SPIN4, LPAR4, ATP2C1, H1-4, KLHL9, DENND5B, LACTB2, LYSMD3, CFAP43, THOC7, HNRNPU, SH3TC2, NID2, APOBR, GRIN3A, CHM, SFRP2, LRIF1, CLVS1, HELLS, CCL28, TFRC, SAMD4A, VPS54, DSE, FUBP1, ACSS2, MORC3, SBNO1, TMF1, ECT2, ATG4A, ZBTB11, KRAS, GPR63, TIGD2, RAPH1, IZUMO4, MLLT3, FAM135B, EFCAB3, MOSMO, TGFBR3L, PAPOLA, PHYHIPL, TARDBP, CEP350, SPTBN1, NKIRAS1, CCDC171, FANCB, MIA3, PLEKHA1, STARD6, ARMCX5, SERPINC1, CCDC90B, EFCAB7, LUC7L3, NIPBL, ALPK1, ADD2, KAT2B, B3GAT2, IGF2, HLTF, SAMD12, TMEM106B, SGCD, BBS7, USP34, AGTPBP1, PCDHB16, CEP83, MSMO1, RAD54B, CAPN7, SNX16, LRRCC1, SKIL, RAB8B, NR1D2, ADAMTS9, NAA50, GNAI3, TENT5A, NOVA2, CLOCK, ENAH, DENND1B, CLCN3, IDI2, YTHDC2, SORCS1, TMED5, RIC1, C3AR1, CP, INHBA, ATXN3, U2SURP, PDE1C, SOCS4, BCL11B, CASP8AP2, PHF19, PTGER4, MOB4, SAMD8, ZC3H15, KBTBD7, UIMC1, GEM, QTRT2, TNFRSF18, LYAR, KLHL7, PPM1E, SHPRH, FAM171B, GLI1, PDZD7, HOMER1, PCDH19, EBF1, STEEP1, MYSM1, MRPL50, NCK1, METAP2, LCORL, NEGR1, RP2, USP16, SRPK2, ULK2, PRKDC, TRIM2, LIFR, FNDC3A, MBLAC2, RPGRIP1L, SLC25A35, RB1CC1, ABHD17B, PSIP1, HOOK3, ANKRD16, GGH, MAT2A, MT-ND5, ARL5A, CCDC191, TUBB3, ATG3, HNRNPR, MDM4, SYNPO2, PLEKHA4, RSPH10B, DPY19L4, GORAB, EVI5, OVGP1, FER, KIF27, YME1L1, KIF21A, KDM3A, PITPNM3, IL18BP, TRPV1, JAK2, KIDINS220, ZC3H12C, RABGAP1L, TRO, RDX, RMND5A, GPR162, AKNAD1, RPS6KB1, DYRK2, PHKB, JADE3, SPDL1, RBMX, MNS1, FBXO30, SNX32, KCNIP4, MEGF9, SPP1, PRRC2C, AFAP1L1, CAPS2, SLC1A3, MITF, EIF2S2, CAPRIN2, ZNHIT6, CCDC77, MGA, NPM1, PRKAB2, DDR2, KIF11, UTP14C, MBD5, CALCRL, PTBP2, CTBS, FHL2, TRMT10C, WASL, LCLAT1, GREM1, BRCC3, MIGA1, PPP1R12A, TMEM87A, EMSY, TRPV3, PLA2G4C, CEP128, FAM199X, POSTN, CASK, ZNF148, CAB39, LMO7, PIGB, ASCC3, CEP97, ADAM8, HYCC2, WSB1, CDO1, GRAMD1B, GARIN1B, HSP90AA1, KDM1B, NAT2, SSR3, MSANTD1, PKN2, SH3KBP1, OSBPL9, SYNE1, DCLRE1C, CWC27, SUMO1, TBX18, CEP85L, LMLN, TCEA1, PTPN22, ERI2, PNO1, TMEM167A, PPIL4, ITGA6, SRSF1, SNAP23, PAFAH1B1, TIAL1, MTMR1, EGF, CELF3, R3HCC1L, LRRC55, PJA2, ELL2, REXO2, NMD3, FXR1, CDH17, GGNBP2, ETF1, SPTY2D1, TRIM43, TNKS2, LANCL3, PPP1CB, NADK2, CCNYL1, SETDB2, XPO4, PRSS27, JARID2, ALMS1, SOX9, NPFF, THOC1, PKIA, ACP3, LRRC8B, MED7, SLC25A36, BMP2K, MTO1, MFSD8, DEPDC1, NAALADL1, TLK1, RIDA, CARNMT1, COL4A4, UQCRB, PLP1, SMCHD1, TMEM68, MMP9, BDNF, PNISR, USP15, DDX3X, SNX2, IMPG2, PCDHGA11, CDC50A, FEM1C, DOCK7, PPFIBP1, PDCD10, CACNB2, MRPL42, TASOR, ZC4H2, MYLK3, ZAN, SLC17A9, MSL2, RBBP9, PBRM1, LIN54, IKBIP, LDLRAD4, ATP7B, LRRC4C, ZRANB1, GPR173, CCNE2, MTX3, MANEA, SUSD2, TSPAN12, ATM, TUT7, YPEL4, HYLS1, ABCA5, ZMYM2, EIF2AK2, NEB, DHRS9, UGT1A1, TRMT11, AXDND1, MZT1, PNN, SOS1, CDADC1, TIPARP, LAMP2, HMGN3, TRIP4, PLA2G4B, SHROOM4, TRIQK, GNL2, CCDC141, BOD1L1, MAPK6, RBM25, DDO, SAPCD1, BMAL2, EPC2, SRSF3, DRAM2, ACADSB, PLXNA4, PLCH1, SLC30A4, RNF138, PTPN12, ABI1, LPP, NXF3, FAM156A, LCA5, CFP, AEBP2, DACT1, PRKCG, ARHGAP12, DSEL, ATAD2B, GNAQ, UBR3, GMFB, SLTM, FNDC3B, TRAPPC6B, CEP162, FIGNL1, VPS41, DZIP1, CETN2, IFT81, ABCA4, MED13, EBF3, FANCM, SOS2, TENM4, FAM135A, DDIAS, RC3H2, SULT1A1, ZEB1, PSD3, THOC2, MT-ND2, TRA2A, PRPF40A, ARHGEF15, SPRED3, ABCE1, HOXD4, ARB2A, GTF2A1, LIN28B, BBX, NOX4, TYW5, RASA2, SPRED1, NCKAP5, CCDC88A, RAD17, RNF170, ZFP62, MASP2, SPATA6, NREP, RPF2, SETD2, NOL4, SLF2, SMARCA1, DMXL2, RASGRP3, TOP2B, DNAJC2, UGP2, ZDHHC21, APPL1, ARID4A, TBCE, BPNT2, IL11, PTEN, GLT8D2, CNTRL, EIF3A, CDK12, MIS18BP1, TLCD3B, SLC3A1, NEK7, TMED7, EIF3E, PRP4K, LIMS1, AHCTF1, RMDN2, GBP3, MBNL2, TSSK4, IP6K3, MAP4K3, IFI44, UCN2, BRIP1, FOXN2, ESYT2, WRN, INO80D, NACA, EPHA4, GPR137C, ASPA, EIF2A, MTIF2, UFSP2, AZI2, C1D, ALG13, EFNB2, NPC1L1, COG5, LRCH2, ECM2, FRK, NIN, CRIM1, GK, SLC25A24, CEP70, RALA, UGCG, ZKSCAN1, LEPR, PRKD3, ADAM32, CRYBG3, IGSF6, ERBIN, RASA1, SRSF5, PRKCA, APC, SRRM2, ANKRD44, TMC3, CHD1, ERAP1, PARG, DNAJC3, SLC25A46, SMC3, ZKSCAN2, WAC, NCOA2, CEP135, CCDC62, SMARCA2, CASP12, CDC14B, MBTD1, GPCPD1, PPP4R2, MOSPD1, INTS8, SNX13, ABHD18, GLT8D1, UPRT, ULK3, CCDC18, UPF2, ADGRG6, SLC25A32, MAP4K5, SYCP1, BMAL1, ZDHHC13, TRA2B, FBN1, MAGI3, CFAP210, AGPS, SETX, SCG2, NPPB, ROCK1, KPNA1, EGR3, FAM169A, IKZF2, SLC8A1, PLS3, MKLN1, WNT2B, STARD9, AKAP9, IL1RN, CERS6, DCUN1D1, LGALSL, KBTBD8, FYTTD1, TM9SF3, ZMYM6, TLR1, MIMS1, ALG10B, ANK2, ARHGAP18, KANTR, ARHGAP32, POLK, JMJD1C, REV1, HOXA3, HSD11B1, KCTD9, TAB3, ATAD5, PIGA, OMD, RBM27, TTLL7, EFR3A, ATRX, TRIM13, GPRIN3, CRK, SERINC1, FBXO48, BZW1, GBP4, MOB1B, LYPLA1, PNLDC1, GOLPH3L, KIRREL3, LYST, RNF139, NUCLEOLIN, PRR18, CDH11, ACBD5, VEPH1, TCP11X2, ANKHD1, ADAMTS1, ELOVL6, TAF9B, PAPOLB, ASAH2, DMXL1, TMOD3, WFDC12, NHS, TLR7, TMX4, ASPN, NPM2, MRGPRF, TCEA3, TERF1, KCNMA1, MMUT, CYP39A1, ANAPC10, UBA5, TNR, RPRD1A, DRP2, WDR38, GUF1, CCDC39, TIMM21, RWDD3, OPN1SW, RADX, CBX5, TTF1, ERCC6L, ACSL4, TOP2A, FAR1, RANBP2, PPP3CA, RIF1, PLEKHN1, WNK3, BCAP29, HPF1, ZC3H6, ARHGAP21, SMARCA5, HACE1, CEACAM1, MTF2, ARSK, YTHDF3, EPRS1, EIF5, MYCBP2, ITGAV, RSBN1, WDR72, SLF1, MEST, CHORDC1, SANBR, CORO2B, AP4E1, LMCD1, ADAMTSL2, PREX2, TRMT13, PPWD1, FGF7, ADAMTS12, SEPTIN2, CCL25, THUMPD3, IRS1, ZYG11B, MEIOB, ETNK1, USP37, PPP2R3A, RAB30, NCAPG2, EML4, PCM1, DCLK1, RCOR3, ZFPM2, DZANK1, RBMS3, BNC2, MATR3, PGBD1, QSER1, REL, ARL5B, CETN3, PERM1, INTS2, ZFP37, NLRP2, CASP1, DDX50, ATF2, PLAA, SFMBT2, AASDHPPT, PAN3, MLH3, GMPS, ROCK2, TBC1D31, BRCA2, HIGD1A, H2BC13, TBX6, TUG1, COL11A1, SCAPER, ETV1, ZRANB2, ITIH2, RAB39B, SPDYA, ZZZ3, IREB2, PPID, KPNA3, TOPORS, RABGGTB, CHEK1, GCFC2, FAM204A, PDZD8, TDRD3, ICE2, OSGIN2, ITSN2, STAG1, SOWAHC, SCLT1, IQCB1, TRMU, CCNL2, PSME4, TRAF3IP3, KDM5A, RAP2C, BAZ1A, DHX9, MAST1, ARHGAP29, HDAC2, CALML4, ACVR2A, ARNT2, PBDC1, ARL14EP, DCP2, H3C14, TMEM184A, YY2, CCDC112, FAM107A, MT-ND4L, TUT4, USP53, RYBP, GTF3C3, FAM13A, DNAAF3, SOCS2, TAS1R2, ZMYM1, GLS, RABEP1, TRIB3, TRIM17, FSBP, TMEM263, ENPP1, TUBGCP5, HNRNPDL, ORMDL1, TNRC6B, THAP2, BTBD7, TANC2, SECISBP2L, CSF2, PPARGC1A, OGN, CHAC1, RFX7, ATG10, ONECUT2, PDZD2, VPS4B, ASF1A, DGKH, ZEB2, GARIN1A, DEK, MBTPS2, EYA1, USP24, CYLD, BBOF1, TAF7, PEG3, CD109, AVIL, GTF2H1, EIF5B, FAM13C, ACER3, NCOR1, GDPD3, STK17B, MPDZ, TNKS, DAAM1, RLIM, SH3BGRL, CHMP4C, PHTF2, USP33, CPD, NMRK1, CPXM1, RBM4B, SHLD2, CATSPERD, ACOT11, DYNC2H1, MYOM1, TRIM33, EPS15, YOD1, CDC40, PDLIM5, PAPPA, TMEM33, CENPE, LIG4, SPRYD7, MBIP, CFAP97, ADRA2A, PHEX, ABI3BP, ODR4, DNAJA1, MYL9, VGLL3, CCDC66, DNAJC21, RBBP8, PAIP1, ALKBH8, ANLN, EDA2R, GEN1, RYR1, XIAP, GRIA1, SLC12A2, SPAG1, ANKRD37, SLFN5, TMEM87B, CASP4, RRM2B, MARCKS, PLA2G4A, ADAM33, TINCR, RNASE10, PDK1, COX6A2, TXLNG, XRN1, SH3GLB1, BBS4, RIOK2, CCDC50, KLHL33, MTCP1, CUL4B, SLC35G2, LFNG, CSPP1, SF3B1, BCL2, GPC6, CDC42BPA, CNOT2, PKD2, UBE2B, NOL8, BRWD3, CSTF3, RICTOR, CANX, SLC15A2, CEP57, PDCL, DOP1A, DUS4L, IL1RAP, LRRC70, ZSCAN26, LPGAT1, HAS1, HIPK3, PRAM1, RAP1B, CNTD1, HDGFL3, PDS5B, STON2, PDCD4, CLK1, AHNAK, UBAP1L, CBX3, BAZ2B, TLE2, TAF13, VPS35, ADAM10, UBR1, MUC2, H2BC8, ERCC6, SON, RSBN1L, MAPK8, KNL1, DGKI, TAOK1, IKZF5, H1-3, PHF20L1, ARRDC3, KIF20B, KLF12, MIB1, NMT2, TLR4, CASD1, PHLDB2, SPATA1, SLC4A7, ABCA9, AK4, SC5D, SERPINB8, HMGB1, WASHC4, LUC7L2, ADAM22, ARHGAP5, LZTFL1, SPAG9, CHD9, MT-ATP8, UBR5, SLX4IP, PHIP, ADCY3, THSD1, DHX15, TSLP, CLCN1, RUNX1T1, ARGLU1, GKAP1, ESCO2, KCNRG, TMEM161B, PDS5A, SCAF11, MTHFD2L, MT-ND4, KBTBD3, ABRACL, DOCK4, ITGB1, ATP11C, S100PBP, HTRA4, DIS3, ENOX1, SAMD9L, CEP170, CAPNS2, CEBPZ, RLF, DCAF17, RPS6KA5, NBEAL1, PGGT1B, CAMK1D, PYROXD1, PHF3, TET2, GXYLT1, CLN3, RBMS1, TRAPPC2, GPR135, BEND4, OLA1, MX2, FAR2, ADSS2, MYBL1, LMBRD2, JADE1, ZMAT1, CELF5, EIF4A2, MDN1, ZHX1, CTH, VPS37A, GBP7, IL6, USP9X, RNASEL, SMC4, FNBP1L, MTPN, MBD4, CALU, KRT15, FST, SMCO3, XKR6, ZUP1, PTN, ERO1A, OTUD4, DNAJB9, PLK2, TNMD, SUZ12, UBE2V2, BCLAF1, PUS3, FMN1, CTSO, PIK3C2A, MIPOL1, GBP6, LEMD3, TRPS1, PDP1, CSDE1, CCNL1, VCPIP1, SLK, RAB11A, ACBD3, SEMA6A, UGGT2, LPAR6, R3HDM1, LRRC58, CNOT6, ECPAS, RAMAC, CLCF1, YAE1, IFT25, CAPZA1, SGMS1, MGAM, UTP11, TMEM72, ANKRD28, STX1B, FAM20A, SYTL2, KDM4C, STXBP5, ARMCX3, AMOT, F8, ZC3H14, RUFY2, BMPR1A, TMEM45A, DUSP8, KATNBL1, GULP1, EHBP1, CHPT1, TBK1, TBC1D12, NR3C1, RAD50, COL2A1, HECTD1, IFT88, MAP3K2, METTL4, FAS, KIZ, TMEM123, ESF1, TTK, TMEM236, GRK4, ZFYVE16, LARP4B, GPR75, KMT5B, NOP58, HSP90B1, MINDY2, PI15, CD34, GABPA, CEP55, BIRC6, DQX1, CYSTM1, AKAP8, TRIP12, HNRNPA3, NNAT, CWF19L2, TCF4, TTC3, MAML2, PHC3, S100A7A, DRC8, TASOR2, SENP6, TNFAIP6, PAXBP1, PARPBP, MRPL1, LCAT, MR1, ANO1, FBXL22, CFDP1, ZCCHC9, INTS6, XPO1, BUB1, KLF6, BET1, ITGBL1, POLA1, POLR3G, ADCY1, NABP1, CABYR, EED, COQ10B, NPAS4, ABI2, IQANK1, IL15RA, MSANTD4, TGFBR1, LRCH1, FCHO2, AKAP11, SACS, PAK3, MSRB3, RSAD2, TPR, AMMECR1, ZC3H7A, SENP8, PDSS1, MERTK, CDK8, KIF2A, DYNC2I1, FLRT3, CDKL2, ANXA1, COPS2, YIPF6, TM6SF1, SMC6, B2M, SMC2, SPIB, ZFHX4, TOMM70, TRDMT1, NCAPG, ROR1, PPIG, STAM, ZNF445, NR2F2, ECSCR, TRPM3, TBL1XR1, RPS6KA3, BRAF, NKTR, H4C14, GOLGA4, LY96, KMT2C, HYCC1, SDCCAG8, CHRM4, OSTN, LCA5L, HTATSF1, NSRP1, HPS3, MTERF3, EXOSC9, HIF1A, EXOC5, FLRT2, MALT1, HDX, CNOT1, ARL6IP6, FILIP1L, ZBTB37, ASAH1, FKTN, TNPO1, FAM13B, MBNL3, APOL6, SLC24A5, FBXL3, HMMR, BMPR2, HNRNPH1, ATP2A3, KRCC1, PLEK, WT1, GSAP, LOX, ENO2, FRA10AC1, RGS8, ZFAND6, OAZ3, RGS20, PIBF1, COL9A3, FAM120C, GAS2, HAUS6, BPTF, RNF6, PEX13, SOHLH2, BNIP3L, JRKL, ZCCHC18, TATDN1, CUL1, ATXN1, IPO7, PKP1, ORC4, TEKT2, RGS5, GPRASP3, PYGM, DENND11, CCDC15, CDC27, OSR2, OGFRL1, EQTN, ANKRD35, SARNP, FBXO11, TCEAL9, ADAMTS16, CPEB4, GTPBP4, ZCCHC7, FLVCR1, SYNE2, TAF9, MKI67, WTAP, CEPT1, NBEA, ZSCAN30, THSD7A, IDI1, VAMP4, MAGOHB, IK, ALG6, HPRT1, RFX3, DMTF1, GOLGA1, SNX14, THRB, ARSJ, MSI2, UBE2G1, PCDHGC5, CREBZF, RAPGEF6, KIF5C, GIGYF2, H2BC9, SUV39H2, MAP3K15, DNAJB4, TAF15, ACTA1, DDX5, GALNT7, SRSF10, SLC25A40, AFTPH, ERGIC2, RAB2B, SEC24A, MAN2A1, EXOC6, RGS17, FAM151B, ZGRF1, OGT, PLXNA2, CERT1, ARCN1, G2E3, APOD, RNPC3, PUM3, TAF1A, CENPK, TTLL3, TMEM184C, SLC7A1, NFXL1, GHR, TPPP3, TM6SF2, MSH3, GABRE, CPEB2, AFAP1L2, TAF1, ZBTB18, FBXW7, PFKFB2, PCMTD2, INTS6L, PPP1R1B, AP1S2, ATR, CLDN19, SKA2, AGBL3, TMTC3, SYNM, ATXN7, RESF1, DACH2, RORA, ATAD2, THEM4, SNAI2, NXT2, BRWD1, MTMR6, DTNA, SPPL2A, SUCLA2, DBF4, MTDH, SUB1, FAM111A, E2F5, SV2A, ASPM, SMC1A, IFT80, IGF1, CBLN3, APPBP2, NEK1, NRBP2, MLLT10, MAP2K6, PLCXD2, SNX10, NEMF, TXNDC16, SS18, TRPM7, NTRK3, ZNF292, ZMYM5, SNX5, PURA, NUP160, DNTTIP2, RALGPS2, PTPN4, ZBTB20, PABIR2, GPR68, PLOD2, DNAI4, GCNT4, RBM5, TMA16, CCDC148, ANKRD13C, CDC37L1, GOLIM4, ORC3, HERC1, ARIH1, ACSL3, AMT, MTRF1L, HAUS2, DKC1, RO60, MECOM, NF1, DPM1, LRRC39, PICALM, ZBTB26, CMC4, PRUNE2, LRRC17, ZC3H12B, USP31, KLHL11, MFSD2B, TAX1BP1, CCN4, CREM, KRIT1, EOGT, MAP2, CCNT2, CAMK2D, HYKK, USF3, OFD1, MPP7, SMIM15, SEC63, FAM161A, KLHL24, BSCL2, PRPF39, CDKL5, MOSPD2, ARL6, ZFAND5, UPF3B, PLCB4, TLK2, VIRMA, TBC1D23, IFT57, GNPDA2, ANKRD66, PCF11, VEZT, SREK1IP1, PNRC2, GABBR1, MCTS1, TMEM132B, PRKG2, SP3, PPP2R3C, DLD, PLCB1, OXR1, CPEB1, CCDC169, ALDH6A1, SAMTOR, ZC3H11A, NAA30, DIAPH2, HECA, SP100, FNIP1, PPP6R3, NBN, CDC14A, NEDD1, PCMTD1, ESYT3, WNK1, CDC73, DENND10, SAXO4, FNBP4, IWS1, TGS1, USP32, CCDC82, OSBPL8, MIER3, EFCAB8, ENY2, NFAT5, KATNA1, SEC62, SUCO, CD247, SLC7A5, LRRIQ3, MICU3, SPTBN2, SSBP1, SLAIN2, HCCS, CLK4, ARHGAP42, PPP4R3A, PAPPA2, CCDC47, TTC33, RBBP6, PROKR1, CD80, HNRNPH2, ELMOD2, SPTSSA, POLR3F, SYDE2, RPE, CHST3, PEX3, USP1, GTF2H2, PUM2, ZFP57, PTBP3, CCNC, PPP4R3B, NRG4, CAPZA2, POU2F1, CSGALNACT2, ARID4B, TBX15, ANKRD17, UBN2, EEF1AKMT3, RAP1A, KLF7, C1GALT1C1, PHF10, CKAP5, JAG1, CIBAR1, PIWIL2, USP25, DENND2D, TBC1D15, CFAP69, FMOD, LNPEP, P4HA3, COL28A1, SIGLEC1, BBIP1, DDX10, NFYB, REV3L, CDK17, KDM7A, TMSB4X, TMEM170B, TANK, SPC25, BBS5, CD53, BIRC2, DST, SERPINI1, UBXN2B, NEIL3, HNRNPM, MACF1, TFPI, USP47, RAB18, PI16, CSE1L, ATP2B1, FXYD3, BLM, INPP1, NPAT, GPR88, FAM8A1, LRBA, ZCCHC10, ARHGEF6, SLC26A2, CHMP1B, EEF1AKMT2, HERC4, AP5M1, SPON1, SGTB, HAS2, NSUN6, ATL2, RNF207, RARS2, NSD1, FKBP14, UCHL3, CD46, VLDLR, ZSCAN12, ARHGAP11A, FZD3, PRSS22, EDEM3, VPS50, FAM162A, TMEM168, FZD4, SYN3, SNAPC3, ZKSCAN3, BNIP3, CCDC17, METTL14, RFC1, BTBD3, AVL9, GLMN, SLU7, TNRC6A, MFAP3L, POLR1F, PPEF1, KPNA4, ABCB11, TSC22D2, RGS11, TRIM43B, EEIG2, LRP2BP, SOCS6, HVCN1, ANKRD12, CTDSPL2, SLC39A10, UBXN2A, MEX3C, TNNI3, PLK4, RMI1, N4BP2L2, TBC1D8B, GREM2, RHOBTB3, P4HA1, CD274, KIF16B, FAM227A, LIX1, RELCH, ARMCX4, HERC6, WDR44, ADAM9, ATAD1, PGM2L1, GCC2, SOX11, DENND4A, EGR2, TIMP3, MAP1B, MIER1, NSUN3, TSGA10, EDN1, UBE2N, CXCL10, ZNF318, TRNT1, ARHGAP26, SYNJ2BP, KMT2E, CALD1, STXBP4, USP45, HACD4, NEXN, PSD4, FGFR1OP2, CCDC174, CREBRF, NR6A1, GRAMD1C, RNFT1, ALCAM, BTBD8, INTU, SMARCAD1, PCGF5
